Source: Rummagene, which extracts columns of genes from supplementary tables. Genes are given as human symbols even where the study used another organism, and not in the table's order.

Genes (5): C3AR1 STAB1 SLCO2B1 C1QC FCGR3A
Column: fgene-12-642759.nxml--Unnamed_0
Caption: **Table 6**  Five most significant DEGs from TP-adjusted DE analysis using BRCASLCO2B1FCGR3AC3AR1STAB1C1QC

Genes (176): UNC5B ARAF ATP6V0D1 SET NRG2 RPL22 HSD17B14 WDR75 IL17RD HMGB1 MARS2 EXOC3 KDSR SPPL2A KCTD1 SPINT1 CTSB GMPPA C3AR1 SPRY1 PSAP B4GALT5 IL12B HSPA8 RPS24 HNRNPD ABHD12 PIGO IKBKG GALNT2 ADAMTS7 ST6GALNAC3 P4HA2 ITGB5 DDX6 TMED9 ALDH1A2 FCGR1A PTPRO POU2F1 HPSE KCNB1 RASGRP4 AP2A2 PLXNA1 MRPS14 WNT9A CADM3 GMPPB C1QC SLC11A1 KCNJ16 RPL4 AP2A1 TNFSF11 KCNJ5 DUSP2 NTRK3 ATF3 NFIB NDUFA5 MSR1 SLCO2B1 GRIA4 TBC1D2 NAGLU DAGLB MALT1 HARS2 MGAT4B KLB HTT DMPK TAF4B SKIC2 RPS18 CBLL1 ZFP36 CASP2 MAN1B1 SLC39A7 CHPF SLC16A3 NR4A3 PTGS1 TNFAIP3 EEF1G ABI2 PTPN2 HAUS1 SCN3A SEC61A1 PIK3C2G STAB1 CD14 AP1B1 FCGR2A FCGR3A ETS2 C2 SOCS3 RPS6 TRPC4AP ASL CTSD LMAN2 NPM1 FBXW7 SLC17A5 TCF7 SP1 B4GALT7 EMILIN3 RPL12 DYRK1A PSMD2 COPG2 SMPD1 SLC7A3 SYN2 GAK FOXO1 TSPAN7 IL6 PLD3 PRKAG2 LOXL3 ELOVL7 ZP3 SMAD2 HEXB PXMP2 FOLR2 GPAA1 RPL11 STXBP2 CNOT6L RENBP RPL39 ARFGAP1 FOS EIF1AX CD163 C1QB ADH1C AMDHD2 GET4 GPC1 RPS25 HNRNPA1 WDR43 PLXNB3 RPS4X IRF2 CLDN11 CXCL2 MFAP1 PAN3 CCL19 SLCO1A2 RPS8 MBD2 MYC SLC37A2 PPP1R12A RPL5 BTG1 NFKBIA COG8 MAP2K6 RPL15 PDK4 RPL14 KHDRBS1 INPPL1 ADAMTS1
Column: Data_Sheet_2.xlsx-BRCA-DEGs_from_Analysis_1
Caption: Click here for additional data file

Genes (242): SMAD2 P4HA2 FBXW7 ILK GMPPA ETS1 FCGR1A SLC7A3 NR4A3 RPS3A CD209 PRKAG2 SPPL2A ABHD12 SLC11A1 ATP6V0D1 CBLL1 RAB39B CD163 HSPA8 SLC16A3 RPL39 RPL5 SLC35A2 PIGO CCNT2 AGK AEBP2 RPL12 HPSE SYN2 DDX6 NAGK EEF1G FPR1 SPINT1 ITGB5 ADAMTS7 NDUFA5 PLD3 GRIA4 KLB SLC37A2 SET HEXB SIRT1 RENBP CTSB PXMP2 KCNJ16 EIF1AX ARAF DYRK1A SLCO1A2 MFAP1 ADH1C CXCL2 CTSD CD14 IL6 NFIB HNRNPA1 ABI2 KHDRBS1 SESN2 CTSA AP1B1 NRG2 RAB5C SCN3A PSMD2 MARS2 MSR1 RPS2 MBD2 WNT9A GAK MAP2K6 MGAT4B CCL19 PPP1R12A ATF3 SLC39A7 ZFP36 ACVR2B WDR75 NPM1 LRP10 RPL15 RPS23 RPS4X FGD2 HMGB1 HSD17B14 PTGS1 VAV1 FCGR2A IRF2 COG8 C2 HNRNPD TRPM2 SLC17A5 FOLR2 SEC61A1 FOXO1 RPS18 MAN1B1 COPG2 IKBKG ELAVL1 MALT1 ST6GALNAC3 FLT3 AMDHD2 TFPT GMPPB PDK4 GALNT2 STXBP2 IL12B FCGR3A KCNJ5 PUS7 CYFIP1 TRPV2 RPL22 PAN3 CNOT6L C1QA TREM2 SLC7A7 PLXNB3 SAA1 TNFSF11 CHPF TNFAIP3 NAGLU GPAA1 C3AR1 DAGLB SMPD1 PSAP RPS24 HDAC10 ZP3 TBC1D2 LOXL3 TLR8 RPS25 KDSR RPL11 RPL6 EMILIN3 YY1 ARAP1 SLC39A10 ALDH1A2 CADM3 FOS EXTL3 B4GALT7 ATP6V1B2 MRPS14 FGF19 ETS2 HARS2 NFKBIA NCF1 CYTH4 EXOC3 TRMT5 GET4 TMED9 BTG1 RBPJ TAF4B RPL4 TGFB1 CASP2 PIK3C2G KCNAB2 CLIP3 ACSL5 KCTD1 LMAN2 CX3CL1 STAB1 CSF1R C1QB POU2F1 TBXAS1 DUSP2 HDAC3 PLXNA1 COL5A3 TCF7 AP2A1 MRC1 B4GALT5 PTPRO SP1 SOCS3 UNC5B DMPK C1QC SCN1B WDR43 PTPN2 SKIC2 CYBB HAUS1 RPS6 SPRY1 MYC ADAMTS1 RASGRP4 ARFGAP1 INPPL1 TLR7 TRPC4AP ASL IL17RD SLCO2B1 AP2A2 ARIH1 SEH1L RPS8 GPC1 NTRK3 HTT HK3 DBNL DOK2 KCNB1 CLDN11 TSPAN7 C5AR1 NCF4 RPL14 ELOVL7 PTGIR
Column: Data_Sheet_2.xlsx-BRCA-DEGs_from_Analysis_3
Caption: Click here for additional data file

Genes (755): PSMD8 AP4B1 BOC POLR2L POLR2H PLCE1 UCKL1 CBX3 RPL27A CCR8 NDUFB1 ADA SSB EIF3H KDELR1 SNRPD2 SIRT4 MPI MDGA2 ASPN MIB1 GTF2H4 MAP3K1 AR EIF3F DGAT1 COX7B AURKAIP1 NCOA2 TCIRG1 F5 CSF2RB RPL35A ZP3 TNFSF4 ARID5B NFIA CD28 BSG SF3B5 NOC2L PSMC1 GSK3B DLL4 NTRK2 POLR3K UBXN1 RPS27A SAA1 TNXB GNA14 CYCS E2F4 MAGOH PHYH CBX5 PTGES3 POLR2G SEC61B RPLP1 TUFM PSMD4 PRKCH PSMB7 ZNF521 COX6C KIF27 NUP153 SLIT2 BRIP1 RPS13 FGB GBP7 MRPS18C ANK3 IL2RB RPL26L1 CCNB2 LNPEP KNG1 MTMR3 MRPL14 COXFA4 NEDD8 COPS6 AKT3 ABCD4 RPA3 DOCK2 ATP6V0E1 TSLIG1 TRAK1 KREMEN1 RPL11 SKP1 COX17 VWF LRRC8B SNF8 XCR1 PER2 TIMM9 PLA2G10 ARID1A COLEC12 KITLG PRKAR1B UBE2E1 GNA11 LMAN2 TUBB6 NDUFS8 RNF168 NR1D2 PIGB AVPR1A P4HB PEMT CDC37 CALCRL ATP6V0B SMAD4 DRAP1 WDR46 CSGALNACT1 REV3L DYRK1A BICD2 PIGN MLLT1 CCT8 COX5A B9D1 POLR1H EIF4A3 BCAP31 FTH1 FTSJ1 NDUFB8 PPARA FOXP1 HDAC4 SMAD1 EIF3M MRPL32 PSMA4 TRMT112 APC MAML2 TDRD1 RAI1 SNRPG MRPL1 PLD1 VBP1 RPS26 MGA HIPK1 GEMIN7 MTR ABCD2 AP2S1 TRAPPC10 INPP5D TNRC6C SP1 MRPS15 DOT1L PPARGC1B NCOR1 GBF1 MAGOHB ANTXR1 RPLP2 BMPR2 EXOC8 SNRPD1 PSMA7 ZCRB1 PPP1R12A VRK1 MRPL41 PPIA EP400 LSAMP GOLGB1 TIAM1 ACTR10 PIK3R4 MYL6 PSMB1 UBE2E3 PDGFRA RPL27 PGAP1 CACNA2D1 KDR SRM SPON1 IL6R VPS25 MRPL53 CDH6 ADK EEF1E1 RPL9 MAN1B1 EP300 GMNN CABIN1 MRPS5 CCT3 ADD3 PSMC3 VIP RALGAPA2 AREG PSMD7 XRN1 AIMP2 MEMO1 PIGH MRPL28 MTF1 PPIE PDGFRB ARHGEF3 NFIC TBCE RPL35 DPM2 KCNA3 SETD1B ENTPD1 FLOT1 ERCC2 PSMA6 TLE4 MRPS17 TUBA1B RAB13 LTBP4 PDE10A TCF4 GUK1 UCHL3 MRPS23 ACD STAG1 MRPL27 NR2C2 CCNH SNX3 TMED3 SLC44A1 ARHGEF6 ATP9B STAG2 PIK3C2B ARID1B RPL36A IL6ST BRD1 CETN2 ATP2B4 BAK1 ERAL1 DNAJB11 FRS2 HPRT1 RPL5 SDHB CD38 KIF13A POLR1D SUDS3 FBXL7 FBLN2 SLC6A6 HSBP1 TIPE1 AKAP5 BDP1 REST NDUFA12 BANF1 NDUFV1 MRPL52 RPL39 TP53INP1 RPS27L POLH TIMM10 GPS1 CHMP4A GRIN3A SYNJ2 NDUFB6 GNG10 HSPG2 VKORC1 ESD MS4A2 NHP2 COPS5 WIPF1 RPL23A DDR2 POU2F1 MRPL22 MRPL51 SMAD2 ADAT2 DCAF13 KPTN AQP1 SH3BP4 BRAF RPS21 WDR77 MYL12B LSM6 FOXL2 MRPS28 PLXNC1 MTFMT KL TRIM56 CCNT1 ASH1L CEP97 TAF10 STX3 HNRNPC GNG5 AKAP9 GFUS NF1 PPA2 SNRPE EXOSC6 PKD1 COL6A3 SUCLG1 RABEPK NR3C1 PRKG1 SEMA5A PIWIL2 IKZF1 BAD SOS1 TAOK1 PTPRF EXOSC1 MTX2 FBN1 SNRPF TIMM8B PIGF SNRPA1 EXOC4 HMGN1 NDUFS3 DCTN3 VPS29 APOA2 OTUD7B WASF2 MRPL10 ADPGK ARHGEF12 DPYSL2 MNAT1 RPL30 EMD CDC14B TAF1L CYBRD1 OTUB1 TPRKB GLO1 TACO1 LSM3 FKBP1A PSMD13 GTF2A2 GGCT GUCY1A2 LSM2 SREBF2 AFF4 MRPS10 PLEKHA1 TNKS TPR NDUFB3 ATP6V1D HPX FBLN5 FZD5 NSMCE1 ANAPC11 SMC5 DAG1 NCOA1 POLE4 MYO9B AUTS2 MT2A RIF1 SHARPIN LSM5 U2AF1 COPZ1 BIRC5 NOTCH2 TNKS2 BGLAP NSMCE2 RPS10 MRPL21 EMG1 NUP37 LGR5 PREX2 PARD6G KDM6B TBCA FGG ADAMTS2 UBE2S AIMP1 CCT4 OMD AATF RUVBL2 ALG5 CTU2 COL14A1 SUPT4H1 EXOSC2 LMAN2L RSF1 NOTCH1 CCT7 CNTN3 TRIB3 MRPL20 TTBK2 NEU1 DUSP16 PSMB5 CD3G PHB1 RPS17 CNOT6L TRIM33 CASP2 SDHC TIMM17A MRPL46 MRPS11 RPS25 NFATC3 PSMD9 CTDSP2 RPL28 PSMA1 KDM3B ACOT8 PDE5A KCNG1 RPL23 NDUFAB1 GET4 BCL2 PIK3CG CDC34 KDELR2 GEMIN6 CCT5 DPY30 PCM1 GAB1 ADAMTS12 IFT25 DEPDC5 ARID4B DPM1 DST TPSAB1 PRKCZ REL MRPL13 COX16 ATG12 SYNE1 ARPC3 SOX2 GTF2F2 CSNK2B CD59 RPP21 NUP205 COX19 GNAQ PSMC6 PPP4C NUP93 SUMO2 GTF2A1 PPIB JMJD6 TBC1D4 CCS GABARAPL2 MAD2L2 SSC5D TIMM22 LEMD2 RBX1 BOLA2 RRP9 MRPL33 PTPRC MRPS7 DDX41 POLR2C DOCK1 LCMT1 ITGA2 IDH3G CARS2 PREB PLXNA2 TARBP2 NOP10 ARID2 PNPLA4 MRPS24 DENND4A FGD3 ATOX1 EEF1G CTSG POLD2 NFATC2 SMC3 POP4 PRPF19 FGFR2 SPRY1 PIAS4 STAMBP PCGF5 EIF3B RPL19 UBE2C STOML2 XIAP RPL38 TRIAP1 FARP2 PDLIM5 COX11 CHCHD1 FABP1 PUM1 TOMM6 NPM1 MYLK SLC22A15 PFDN5 COL18A1 GAR1 NDUFV3 RANBP1 PIKFYVE CHCHD2 RNF8 ABCA6 NTN1 SEC13 HSP90B1 ANP32A IFT54 ARPC4 YIF1A PGP PDPR RBP1 AKAP13 MPG NUDC EIF3J MRPL16 ZBED1 ARID4A MRPL39 STIP1 LRRFIP1 INO80E MYLIP TSLIG2 TSG101 SARNP VCAM1 COX8A RABGGTB SMAD5 RPL37 PSMA5 PFDN4 NPC2 HTR1F ARFGAP2 VAMP8 ABLIM1 EIF2S2 MATN1 ATP8B1 SOD1 PPRC1 RNF181 EEF2K PSMB3 ITPKB TRAPPC3 RPL31 MAP2K7 PIK3R2 DKK1 SMARCA2 SMS INO80D STX5 PCTP DGUOK VPS4A DUT SAP18 INSIG2 SCARB1 CFL1 STAT3 CREBBP BCS1L RGMA PON1 IFT20 RAE1 EPHB6 PDIA3 EXOSC8 RPS6KA5 HTR1D DIABLO WNT7A RASGRF2 INSR UTP6 RPS24 RPL36AL UHMK1 GMPPA RAN NME2 SPCS1 EPHA3 MRPS21 ORMDL2 RPL12 NFATC1 PSMA3 DYNC2LI1 TP63 SNAPC5 PFDN2 SYNE2 GTF2H5 ITGA1 SUN2 FMOD MRPS14 PBRM1 HCFC1 PFDN6 NEIL1 CHD3 B4GALT3 ARL2 NDUFAF2 TMED9 DDX6 MRPS6 CALM3 MAP2K1 RPL4 UBE2M PRND TNRC6B CNOT4 ANXA2 AGXT SERPINC1 WNT7B NOTCH3 SBF1 RPS5 PDIA6 EIF3I RRP8 NSDHL MAD1L1 MRPL36 SKIC8 NLGN4Y RPS29 CALM2 NME1 CCR4 SUGT1 HDAC3 NDUFS6 ACP6 IPMK ITK EDEM3 RING1 DNAJA2 SLC37A4 FOXA2 SYNJ1 ITGA8 PSMA2 YKT6 NAT10 TSFM APOA1 CCDC59 LRP1 ADAM12 GRPEL1 POLR2K CLTA NLRC3 MRPL17 POLR2A TOMM7 SEC61G PARK7 SEC11A COX7A2L PHF2
Column: Data_Sheet_2.xlsx-HNSC-DEGs_from_Analysis_1
Caption: Click here for additional data file

Genes (9): DPY30 CNOT4 POLR1H NSMCE2 POLE4 POLR2G TNRC6B INSR AIMP2
Column: Data_Sheet_2.xlsx-HNSC-DEGs_from_Analysis_2
Caption: Click here for additional data file

Genes (615): SMS FBXL7 KDR NME2 MRPS17 CCT4 RNF181 CNOT4 RRP8 PHF2 NDUFS3 ATP2B4 NEU1 SMAD2 RPS6KA5 GBP7 SNRPF DNAJA2 MRPL1 TMED3 SREBF2 TLE4 PPARGC1B GEMIN6 NOP10 LSM2 RAE1 PSMB5 ARID4B STAMBP TNKS MAP2K1 MAD2L2 GAR1 ATP6V0E1 RUVBL2 GTF2H5 EXOSC8 CCR4 HIPK1 EIF3F IFT25 RPL37 PSMD13 KIF27 RPL19 ENTPD1 DOCK2 COX7A2L NFIC GTF2H4 SH3BP4 FOXP1 AP2S1 NPM1 CHD3 MRPS24 MRPL32 PLEKHA1 PSMC3 PREB NDUFAB1 RPS10 MS4A2 DGUOK ATP9B SNRPG EXOSC1 EPHB6 ARID2 DYNC2LI1 XIAP GSK3B SYNJ1 SUGT1 RABGGTB TCF4 KDELR1 NFATC2 ADA BSG F5 CYCS PDIA6 LMAN2 MYO9B NDUFV1 FLOT1 BOLA2 HEXB ITPKB BOC LEMD2 COLEC12 ORMDL2 NUP205 RPS21 VPS25 TBCE CALM2 CCT5 POLR2G FGD3 APOA2 ITGA1 VAMP8 PRKAR1B DCAF13 BCL2 PSMD7 RPS27L MRPL13 PARD3 PER2 NLGN4Y CHMP4A VCAM1 MRPL16 GMPPA NDUFB3 ARID1B DDR2 PARK7 EIF3I SAP18 LRRC8B NDUFB8 MYLIP DEPDC5 APC B2M MRPS10 SIRT4 MRPL27 RBX1 KDM6B CDC37 EPHA3 ADAMTS2 NCOA2 MEMO1 PKD1 EIF2S2 PHB1 HSBP1 PLXNA2 IFT20 COX5A SMAD5 VPS4A SETD1B BRAF SAA1 CSF2RB RPL27 PGAP1 PPARA PIGF SNRPE LNPEP RPS25 MRPL17 CD59 INSR SDHC EIF3B MRPL22 MRPL53 COX16 POU2F1 NAT10 STAT3 PIK3CG CDH6 KDELR2 KPTN MRPL10 RPL36AL MGA CBX5 PSMB7 ACTR10 TIMM8B DPM2 EEF1E1 WASF2 FTH1 STX5 SEC61B CREBBP TPR POLR1H CASP2 NDUFV3 CHCHD2 NUP93 GTF2F2 PSMA5 MLLT1 ERCC2 CDC34 EMG1 TRIB3 REL MKRN1 MRPL14 ATP6V0B TSG101 NFIA RPS27A SEC11A EIF3H GET4 PPIE POLR3K FBLN5 RPL30 DIABLO EXOSC6 NDUFAF2 DNAJB11 WNT7A PFDN5 TAF1L BRD1 MT2A NUP153 CARS2 TRMT112 FOXL2 SYNE2 POLE4 CALR PIK3R2 SMARCA2 GPS1 CABIN1 COPS5 PFDN6 PDE5A SDHB PSMB1 OTUD7B HNRNPC KITLG POLR1D RPL27A PDGFRB MRPS6 LTBP4 POLR2K BAK1 PCGF5 DUSP16 ARID4A MAD1L1 VRK1 SUPT4H1 PPP4C MTX2 CALCRL PLXNC1 STAG2 MAML2 TUBB6 TIAM1 COXFA4 ABCA6 BGLAP TTBK2 WIPF1 CCT8 LSM6 GTF2A1 MAP2K7 COX17 NOTCH3 PSMA2 MNAT1 TIMM17A KREMEN1 NFATC3 SNRPD2 ARPC3 SUCLG1 NSMCE1 SPCS1 MRPS7 NCOA1 NSMCE2 CHCHD1 CCNH UTP6 VPS29 ARID5B ARL2 PPIB POLR2A MRPS14 CTU2 AP4B1 NEDD8 DDX6 RGMA RPL9 PON1 HDAC3 SARNP KCNA3 NOC2L IDH3G ARID1A GEMIN7 LCMT1 CCR8 IFT54 XDH RPL23 MTFMT TNKS2 RPL36A CFL1 AVPR1A SLC44A1 CALM3 PLA2G10 MRPS15 RPA3 POLD2 ADAM12 MYL6 NDUFB6 SERPINC1 MPI TNFSF4 FKBP1A PSMC1 DPY30 EP300 MRPS21 IFNB1 APOA1 SMC3 MPG SP1 ADK TDRD1 IL2RB ARFGAP2 KCNG1 FZD5 BIRC5 RPL35A ADPGK AQP1 RNF8 NFATC1 COX6C VBP1 MRPL36 SLC35C1 NLRC3 TSLIG2 FARP2 AUTS2 NCOR1 IL6R PSMA1 TOMM6 NDUFS8 NOTCH1 IL6ST EDEM3 DAG1 SUDS3 DCTN3 FABP1 AIMP2 DDX41 PIGN UCHL3 NDUFA12 COX8A RPL23A AKAP9 SMC5 AIMP1 DOT1L MATN1 SRM ITK INO80D PTPRF PTPRC CSGALNACT1 AGXT TRIM33 SEC61G TIMM22 FGB CCT3 DPM1 PIGH STIP1 PRKG1 XCR1 RRP9 VIP SNF8 POLR2H GNAQ CLTA TIMM10 RPL12 GABARAPL2 ATP6V1D ESD KDM3B B4GALT3 GUCY1A2 OTUB1 PLD1 REV3L MRPL52 KNG1 TP63 BCAP31 HPRT1 BDP1 ACD NME1 CD28 LRP1 GTF2A2 POLR2L TTLL12 DRAP1 CEP97 NR2C2 PIAS4 AKAP13 UBXN1 SNRPD1 PBRM1 PIK3C2B ARHGEF6 FTSJ1 ARPC4 STX3 TNFRSF6B RSF1 TCIRG1 PSMC6 ZCRB1 RPS17 PSMA4 P4HB RPS13 ALG5 SLC6A6 PPRC1 AGTRAP ATG12 MIB1 RANBP1 NTRK2 FGFR2 TRAK1 CTDSP2 SNX3 SOX2 CDC14B MAGOH NUP37 RNF168 OMD ITGA2 WDR46 HSPG2 FBN1 E2F4 NTN1 PFDN4 CYBRD1 SOS1 CCT7 DST PSMA7 ANK3 RPL38 MTR RPL26L1 ATOX1 SSB CD3G POLR2C TBC1D4 CYBA MRPL20 EIF4A3 PIK3R4 PSMA3 MRPL28 SCARB1 RIF1 PSMB3 PIKFYVE ASH1L MRPS5 RPL11 REST LMAN2L AKAP5 EIF3M NEIL1 EXOC8 RAI1 SUMO2 UBE2M TUBA1B MRPS18C BMPR2 RAN RPL4 ARHGEF12 COX7B WNT7B AREG TNRC6B ADD3 ATP8B1 TNRC6C PRKCH LSM5 PCM1 EEF2K NF1 STAG1 KL GNG10 GOLGB1 CETN2 GNG5 RPL5 TBCA HDAC4 TPRKB DLGAP1 PARD6G PDIA3 UBE2C NPC2 MRPS23 DKK1 EIF3J SEC13 IKZF1 PNPLA4 AURKAIP1 PUM1 NDUFB1 NR1D2 CCS RAB13 NHP2 FMOD XRN1 NUDC EP400 TIPE1 ABCD2 CSNK2B MTMR3 TOMM7 GUK1 PIWIL2 SMAD1 YIF1A ABCD4 DGAT1 TAOK1 PSMA6 EXOSC2 SNRPA1 MRPL33 SF3B5 NR3C1 UHMK1 SKIC8 ABLIM1 PCTP GFUS RPS26 SLC22A15 PHYH UCKL1 MRPS11 SKP1 GNA11 TAF10 RPS29 RPL31 BICD2 VKORC1 INPP5D TMED9 UBE2E1 POP4 TRAPPC3 ZNF521 ZBED1 FGG PREX2 AKT3 COPS6
Column: Data_Sheet_2.xlsx-HNSC-DEGs_from_Analysis_3
Caption: Click here for additional data file

Genes (8): UCKL1 CYBA LCLAT1 ADAMTSL4 AMDHD2 PLK3 SIGIRR CEBPB
Column: Data_Sheet_2.xlsx-LUSC-DEGs_from_Analysis_3
Caption: Click here for additional data file

Genes (5): POLR2G MRPS23 DPY30 SEC11A MRPL33
Column: Data_Sheet_4.docx-6-Gene
Caption: analysis of HNSC and LUSC, respectively. We considered genes that are within 649 pathways (**Supplementary Files**)  Click here for additional data file

Genes (5): TNRC6B DPY30 POLE4 NSMCE2 POLR2G
Column: Data_Sheet_4.docx-7-Gene
Caption: analysis of HNSC and LUSC, respectively. We considered genes that are within 649 pathways (**Supplementary Files**)  Click here for additional data file

Genes (5): SIGIRR AMDHD2 UCKL1 CEBPB LCLAT1
Column: Data_Sheet_4.docx-8-Gene
Caption: analysis of HNSC and LUSC, respectively. We considered genes that are within 649 pathways (**Supplementary Files**)  Click here for additional data file

Genes (5): KCTD1 CLDN3 IFI16 SIGIRR UCKL1
Column: Data_Sheet_4.docx-9-Gene
Caption: analysis of HNSC and LUSC, respectively. We considered genes that are within 649 pathways (**Supplementary Files**)  Click here for additional data file

Genes (5): MRPS23 SEC11A PPIB DPY30 FGFR2
Column: Data_Sheet_4.docx-13-Gene
Caption: analysis of HNSC and LUSC, respectively. We considered genes that are within 649 pathways (**Supplementary Files**)  Click here for additional data file

Genes (5): AMDHD2 LCLAT1 SIGIRR CYBA UCKL1
Column: Data_Sheet_4.docx-14-Gene
Caption: analysis of HNSC and LUSC, respectively. We considered genes that are within 649 pathways (**Supplementary Files**)  Click here for additional data file

Paper: PMC8419469
